Source: Rummagene, which extracts columns of genes from supplementary tables. Genes are given as human symbols even where the study used another organism, and not in the table's order.

Genes (6): NBN BARD1 MSH2 MRE11 MUTYH PCNA
Column: mmc2.xlsx-Supplementary_Table_2-Unnamed_5
Caption: Supplementary Table S2

Genes (6): RFC1 PARP3 BRCA1 NEIL1 NBN MSH3
Column: mmc2.xlsx-Supplementary_Table_2-Unnamed_6
Caption: Supplementary Table S2

Genes (5): RFC2 MSH6 RAD50 BRCA2 NEIL2
Column: mmc2.xlsx-Supplementary_Table_2-Unnamed_7
Caption: Supplementary Table S2

Genes (6): RFC3 PPP4C RNF168 BRIP1 MLH1 NEIL3
Column: mmc2.xlsx-Supplementary_Table_2-Unnamed_8
Caption: Supplementary Table S2

Genes (6): RNF8 NTHL1 RFC4 PALB2 MLH3 PPP4R1
Column: mmc2.xlsx-Supplementary_Table_2-Unnamed_9
Caption: Supplementary Table S2

Genes (6): RFC5 PPP4R2 OGG1 TP53BP1 PMS1 FAAP100
Column: mmc2.xlsx-Supplementary_Table_2-Unnamed_10
Caption: Supplementary Table S2

Genes (6): PPP4R4 FAAP24 PMS2 SMUG1 POLE DCLRE1C
Column: mmc2.xlsx-Supplementary_Table_2-Unnamed_11
Caption: Supplementary Table S2

Genes (6): POLE2 RAD52 LIG4 TDG MSH4 FANCA
Column: mmc2.xlsx-Supplementary_Table_2-Unnamed_12
Caption: Supplementary Table S2

Genes (6): POLE3 FANCB MSH5 NHEJ1 RDM1 UNG
Column: mmc2.xlsx-Supplementary_Table_2-Unnamed_13
Caption: Supplementary Table S2

Genes (6): RAD54L POLE4 FANCC EXO1 PRKDC POLD1
Column: mmc2.xlsx-Supplementary_Table_2-Unnamed_14
Caption: Supplementary Table S2

Genes (6): POLK HMGB1 POLD2 XRCC5 FANCE RAD54L
Column: mmc2.xlsx-Supplementary_Table_2-Unnamed_15
Caption: Supplementary Table S2

Genes (6): XRCC6 HMGB1 RAD54L FANCF POLD3 CUL4A
Column: mmc2.xlsx-Supplementary_Table_2-Unnamed_16
Caption: Supplementary Table S2

Genes (6): FANCG RAD51 DDB1 POLD4 LIG1 LIG4
Column: mmc2.xlsx-Supplementary_Table_2-Unnamed_17
Caption: Supplementary Table S2

Genes (6): FEN1 DDB2 FANCL PCNA RAD51B NHEJ1
Column: mmc2.xlsx-Supplementary_Table_2-Unnamed_18
Caption: Supplementary Table S2

Genes (6): FANCM LIG1 XRCC4 RFC2 RAD51C RBX1
Column: mmc2.xlsx-Supplementary_Table_2-Unnamed_19
Caption: Supplementary Table S2

Genes (5): PRKDC PCNA RFC4 RAD51D CUL4A
Column: mmc2.xlsx-Supplementary_Table_2-Unnamed_20
Caption: Supplementary Table S2

Genes (6): DDB1 HES1 BLM HUS1 XRCC5 RFC3
Column: mmc2.xlsx-Supplementary_Table_2-Unnamed_21
Caption: Supplementary Table S2

Genes (5): PCNA DDB2 RFC5 RECQL XRCC6
Column: mmc2.xlsx-Supplementary_Table_2-Unnamed_22
Caption: Supplementary Table S2

Genes (6): PNKP RECQL4 RBX1 UBE2T RFC1 WRN
Column: mmc2.xlsx-Supplementary_Table_2-Unnamed_23
Caption: Supplementary Table S2

Genes (6): RECQL5 CETN2 FANCD2 RPA1 ALKBH1 POLL
Column: mmc2.xlsx-Supplementary_Table_2-Unnamed_24
Caption: Supplementary Table S2

Genes (6): POLM RPA2 APLF WRN FANCI RAD23B
Column: mmc2.xlsx-Supplementary_Table_2-Unnamed_25
Caption: Supplementary Table S2

Genes (6): APTX XPC MRE11 RPA1 RPA3 BABAM2
Column: mmc2.xlsx-Supplementary_Table_2-Unnamed_26
Caption: Supplementary Table S2

Genes (6): POLR2A RPA4 GADD45A RPA2 ABRAXAS1 RAD50
Column: mmc2.xlsx-Supplementary_Table_2-Unnamed_27
Caption: Supplementary Table S2

Genes (5): POLR2B DNTT RPA3 DNA2 GADD45G
Column: mmc2.xlsx-Supplementary_Table_2-Unnamed_28
Caption: Supplementary Table S2

Genes (5): HMGB1 POLB RPA4 FAN1 POLR2C
Column: mmc2.xlsx-Supplementary_Table_2-Unnamed_29
Caption: Supplementary Table S2

Genes (5): HMGB2 POLR2D EID3 POLL HELQ
Column: mmc2.xlsx-Supplementary_Table_2-Unnamed_30
Caption: Supplementary Table S2

Genes (5): NSMCE3 PARG POLR2E POLM KAT5
Column: mmc2.xlsx-Supplementary_Table_2-Unnamed_31
Caption: Supplementary Table S2

Genes (5): PARP1 RAD51 APLF POLR2F NFATC2IP
Column: mmc2.xlsx-Supplementary_Table_2-Unnamed_32
Caption: Supplementary Table S2

Genes (5): APTX POLR2G PARP2 NSMCE1 RAD51C
Column: mmc2.xlsx-Supplementary_Table_2-Unnamed_33
Caption: Supplementary Table S2

Genes (5): PARP3 DCLRE1C POLR2H TELO2 NSMCE2
Column: mmc2.xlsx-Supplementary_Table_2-Unnamed_34
Caption: Supplementary Table S2

Genes (5): POLR2I NSMCE4A PARG USP1 PARP4
Column: mmc2.xlsx-Supplementary_Table_2-Unnamed_35
Caption: Supplementary Table S2

Genes (5): PAXIP1 WDR48 POLR2J XRCC2 PNKP
Column: mmc2.xlsx-Supplementary_Table_2-Unnamed_36
Caption: Supplementary Table S2

Paper: PMC10518355
